Paper: PMC9158286
Source: Rummagene, which extracts columns of genes from supplementary tables. Genes are given as human symbols even where the study used another organism, and not in the table's order.

Column: 12864_2022_Article_8636.nxml--Closest_gene
Caption: The QTLs reaching the chromosome-wide (CW) or genome-wide (GW) thresholds are reported in Table **3**  Summary of QTLs detected in GWAS and candidate genes associated with body reserves and body reserves dynamicsPGM1DNAJC6LEPRMIER1MYO1B, STAT1SYT1TPD52L1PCDH8NXPE4OR10W1–CCL28DAB2CDH6FREM3, GAB1NRG4SORCS3HS3ST2KCNMA1
Genes (16): CCL28, CDH6, DAB2, DNAJC6, HS3ST2, KCNMA1, LEPR, MIER1, NRG4, NXPE4, OR10W1, PCDH8, PGM1, SORCS3, SYT1, TPD52L1

Column: 12864_2022_8636_MOESM2_ESM.docx-0-Closest_gene3
Caption: to the top SNPs were updated with the reference genome Rambouillet v1.0 (Additional file **2**)  Additional file 2: Table S3: Position of the top SNP based on the reference genome Rambouillet v1.0 and closest gene associated with body reserves and body reserves dynamics
Genes (15): CADM1, DNAJC6, GHR, HS3ST2, LEPR, LRMDA, MYO1B, NRG3, NRG4, OR10Q1, PCDH8, PKD2L1, ROR1, SMARCA5, TPD52L1
